Paper: PMC7482924 (part 1 of 2)
Source: Rummagene, which extracts columns of genes from supplementary tables. Genes are given as human symbols even where the study used another organism, and not in the table's order.

Column: pone.0238117.s001.xlsx-Sheet1-gene_name
Caption: graph. For RNA sequencing analysis, the final set of differentially expressed genes shown in **S1 File**  Input file for analysis with gene name and respective log2 fold change values at high altitude D3, D7, D14 and D21 as compared to basal.(XLSX)  Click here for additional data file
Genes (1898): UBXN10, ALOX5AP, CCDC167, C4BPA, SLC25A46, WBP2NL, RBM12B, SAMD14, ZNF554, OVCH1, IFI44L, DEFA1B, SLX1A, CD8A, RNASET2, ZYX, CSF1, CXCR1, NCAM2, TRMT61B, CORO2B, CLDN5, KIF20B, LYNX1, RPL17-C18orf32, CEP126, SBK1, CHMP1A, OAS2, FDXR, CYB561A3, DOCK4, ACD, SUSD4, SUB1, TMEM132A, CLNK, KCNMA1, ADAT2, CNTN4, LRRCC1, MRPS33, LGALSL, PPFIA3, PCSK5, SULT2B1, GRIK2, SLC2A14, OPCML, ZDHHC20, ATP8A2, PTPN2, ATP5F1D, ACKR4, TYMS, PGA5, CNTNAP2, HBA1, CD19, ZGLP1, ABRAXAS1, PYCR3, NRP1, CKB, ENO4, GSTM2, DEGS2, PLA2G7, CEP112, SPIB, ACRBP, MRPL15, ICA1, TBCEL, HBB, KLRC3, FSCN1, CSTB, PDK2, COL4A3, XYLB, CHRM3, UBC, SMOX, CLEC1A, ZNF460, PLTP, LAT, RAB18, NPFF, MRPL22, CACNG8, TM7SF2, OMA1, SLFN12L, MYOM2, SPOPL, GPR42, RHPN1, LINGO2, ZNF416, SIGLEC8, OTUD3, RAB36, CCDC138, SLC19A2, SLC35C1, TEX11, ZMAT1, SPP1, MUS81, RBMS2, TAGLN, ANKRD49, FRAS1, AVIL, ZCCHC7, SLC16A10, ANKRD12, ZNF678, IMMP2L, PGA3, CEBPE, GPR146, CDH24, HECW2, YPEL4, NR6A1, FGD6, METAP1D, AJAP1, NAT1, HBA2, RAPGEF6, LRMDA, AKAP11, ELOVL7, FRMPD3, SHKBP1, SLC61A1, PKP2, RETREG1, ARK2C, PROS1, HBZ, ARAF, ITGAV, GBA1, PARD3B, TACR1, ZCCHC18, NETO2, TMEM267, COMTD1, SNAPC1, MOSPD1, CGRRF1, CAMTA1, PHF5A, ZNF770, FANCL, CAPN8, VNN1, RRAS, S1PR5, FDX2, DCDC1, CACNB4, APRT, SOX13, TMEM123, MYBPH, ZNF117, ZC3H15, KLHL3, FOSB, MIS18BP1, ANKRD37, EPHA5, SAMD1, NCAPG, TRAT1, CA10, DOK4, YEATS4, AIM2, MAGED4B, XAF1, THEM6, ZNF358, ROBO2, ATF3, CDADC1, LARGE1, RTN2, LGALS12, SGCZ, E4F1, SH2D1B, SDHAF3, PDK1, TSPAN9, CCDC112, SPNS3, RRP15, MCEE, DNA2, SPATA32, PDE11A, TKTL1, ATRNL1, FMO4, NHERF2, FGF12, NXT2, RBAK, ZNF841, MYBL2, TRIM47, GPR171, CTNND2, EPHB4, FABP6, ARL13B, CD22, CA6, ST3GAL6, TUBA4A, BAIAP2L1, C18orf54, FCGBP, FCRL5, MOB2, SIDT2, MIDN, KCTD3, SUGCT, MAPK10, OAS3, FLNA, ATOSB, XIRP2, ATP13A2, FNDC3A, MYEF2, WDR18, HELB, ZNF653, EHD1, TMEM132C, STK32B, EMP3, GPC3, HPR, IPO13, PF4V1, MGAT4B, NAA15, SHANK2, LAMC1, CACHD1, SLC27A5, ADRB2, ADGRL3, FAM76B, C1orf54, SV2A, SLC35A1, ZFY, GSTM5, CD81, ZHX1, NMI, ACSS3, OSGIN1, CSMD1, SERPINH1, PTPA, SPRYD3, COX7B, ARHGDIG, RHOC, NAALADL2, TNF, MRPS18C, PRR7, SLFN12, FUCA2, SSTR3, MIB2, ZGRF1, SLC44A5, ABCA1, ZNF449, TPRKB, PCYT2, GASK1B, PNMA3, NAGPA, LONRF3, ADA, PPP1R1A, SIGIRR, MMP23B, HFE, UPB1, SYNGR2, KLHL25, ITGB7, METTL26, PNPLA1, GPR160, CD7, PHC3, CLSTN2, GUCY1A2, MMP17, SF3B6, ZNF90, LRP1B, NFE2, KLRF1, BMX, BTNL3, PEAK1, TRIM44, METTL1, GPHN, NCAM1, LAMP3, SPOCD1, LZTFL1, DTNA, CFL1, GSTM1, LAG3, NRIP2, DYNLT3, SF3B4, AMN1, PIGL, MDGA1, ANKRD50, DOK3, CNTN5, WSCD1, MTX1, ENO3, KNL1, NME4, STUB1, APBB2, KLRC2, NRGN, HPSE2, GK5, TUBA4B, FAM234A, MSR1, NAT14, CD3E, ZNF845, TRIM5, DMWD, CAPN1, CRIP1, WDFY1, EIF3CL, CTTN, EFCAB5, CRACR2B, GPC6, ATOH8, OCEL1, NCKAP5, CNTLN, RPL34, IQCN, SEZ6, SACK1G, EFNA3, CATSPERT, PDE10A, TRIM2, MACIR, PHOSPHO1, MTSS2, KCNIP4, APEX2, PDAP1, ABHD18, MEST, DAPP1, SYN3, NCEH1, GLIS3, SYT17, BNC2, CCDC124, CDK2AP2, IFI6, KIFC1, ZNF267, FAM53A, DYRK1B, MRPS28, SPATS2, IGLL5, PHTF2, CD38, LIPT1, TBX21, TRIP6, C5orf24, ESRRG, ERLEC1, RHOG, ENHO, NEDD4L, SLC45A3, TREML2, FLOT2, GALNT17, SLC29A1, TMEM144, NICOL1, GLMN, PROM1, IL27, GIN1, MRPL21, TMEM169, SLIT1, MPG, ZNF682, CLSPN, ST6GALNAC6, STXBP4, TMEM268, MMP26, SLC10A3, SYNJ2BP-COX16, SLC14A2, BCAS1, MID1, NINJ1, RBM44, USH2A, MUC4, TBC1D12, SUV39H2, ANKRD18A, NRCAM, RPS26, CAPS2, TUBB4B, CCNT2, PDE4D, INSL3, ZNF628, ARID5A, AHNAK2, LCA5L, CHORDC1, COL5A3, ZNF69, PACRG, HYDIN, SMPDL3B, SAMSN1, DORIP1, EIF2A, AKAP7, ZNF772, OXER1, ZNF670, MKI67, NCAPG2, FOLR2, INSL6, LRRC32, C5orf34, CDKN2B, DCAF5, LCN10, GALNT13, CALN1, CACNG6, FBXW5, TSEN2, COG6, CTSO, PFN1, H3C10, TBC1D3B, DPM1, JOSD2, ATM, C9orf72, TCEAL4, CCDC157, SPATS2L, ADK, CPA3, MRPL13, ANKDD1A, TUBE1, LIN9, UGGT2, DALRD3, ARL2, RPL17, TXNDC5, NKG7, ZCWPW2, STX17, RIC8A, ACTR6, SLC44A1, HIC1, UFL1, DNAJC2, RHAG, EPB41L5, APOBEC3H, ALPL, UNC13D, AFAP1L2, TMEM273, MEI4, NMD3, IMPDH1, NTRK1, DISP1, STPG2, GON7, CLEC4D, GLIS2, NFYB, LILRA6, PPP2R1A, SSBP4, CFAP206, SPNS1, PRICKLE2, ZNF668, CLCN5, PTPDC1, ZNF253, FAM241A, SNTG1, PSMA4, SC5D, TMEM63C, NDUFA5, CLEC10A, GFI1B, CCL5, REDIC1, ATRX, TMEM119, IRF2BP1, PDE7B, HBE1, UCP2, ADPRM, TMEM170B, RAD54B, MRPL55, RAB11FIP3, CADPS, ZNF780A, MTERF1, SIRPA, BATF2, ANKRD34B, SLC35A2, ITGA4, COQ2, PLB1, RTP4, LIME1, RALGDS, TMEM161B, SRXN1, GAREM2, CASTOR1, RIGI, FSTL5, MXRA7, TFIP11, STAT1, BPI, GADD45GIP1, TRPC1, NDUFAF3, ATP23, ISYNA1, CCDC39, PGA4, SNRPF, RSL24D1, SORCS3, RASA4, EIF3C, EDAR, GSKIP, JCHAIN, LHFPL2, CSGALNACT2, NSUN7, SELPLG, CYP4F22, CEP290, ZNF430, TRPV2, EIF2B2, LCOR, TEX9, C5, CCDC149, CTSD, MPZL2, HLA-DQA2, FGFR1, SPDYE1, ZDHHC2, ENOX1, GATA2, CDH4, SFXN4, NHS, OLFM1, GSTM3, CLEC4F, HLA-B, LBH, HCN2, DYRK3, GIPC2, ST8SIA1, ATG101, ANKRD26, IL6ST, ZNF296, ZNF300, GRIP1, VPS54, GFI1, UBL7, AIG1, MCEMP1, ADAMTS17, POU6F2, COL24A1, CADPS2, POLR2I, PIBF1, MMS22L, PARM1, PTPN13, ELAC1, EFNA4, SELENOH, TOP2A, ZNF470, MICU3, TRMT11, YWHAH, SIRPB2, CACNB2, PRF1, SLC5A10, GSAP, AP1M2, DGKB, ZNF121, PCBD2, EEA1, TOR2A, CLIC4, RNF167, SLC35A3, CUL5, EPCIP, GREB1L, FLT4, EFNB1, GDPD1, GXYLT2, B4GALT4, NPIPA8, ZNF280D, CCDC88A, CEP128, PRAF2, GMNN, PCBP4, SPATA9, RTL8C, ZNF326, SMTNL1, EXOC3L1, FBXL20, NRXN1, SLC30A1, ACO1, JAKMIP1, ATAD5, SMC4, DCC, BRCA2, MYLK, AMPD2, TMEM184B, IFIT2, PPA1, RYR1, FBXL13, DBF4, GRN, ITPK1, LTA, MPIG6B, TAX1BP3, FSBP, PTGDS, ZNF80, FLACC1, OR2I1, LSM6, ZNF660, SCAMP4, RXFP2, CYSLTR1, GZMH, TRAF4, TMEM178B, SPDYE6, RASGRF2, MAGI2, MYADM, PIGZ, SIPA1, LMTK3, FCRLA, PHIP, MEX3D, VPS13A, BCKDK, CPNE5, DNAJB4, RNFT1, OR52A1, RHOBTB1, C11orf68, PRSS53, EIF2AK2, CHST12, TP53I11, ABCA2, ANKRD9, B4GALT6, SMPD3, LRRC69, DGKK, ABHD17C, PCDH15, NTHL1, RASGEF1B, EDA, CXCR5, OSBP2, TBC1D3F, SMIM8, ABHD12B, IFITM2, PNPT1, SLC35F3, CCDC82, PDLIM1, USP15, IL18BP, LTF, KCNMB2, ZFP62, MGAT4C, ADAMTS6, RSAD2, RASSF1, CRAT, ADGRB3, OSBPL7, RNPEPL1, LRG1, PPP1R12B, AP4M1, NELL2, TMEM115, MAPRE3, TTC32, LIPA, ESAM, ZWILCH, RBPMS2, RARA, XRN1, COL19A1, CD177, SLC25A6, SPRY3, TUBB4A, CPLANE1, ICE2, CENPF, ACTG1, LCORL, ZNF408, HYAL3, ZFAND4, ZNF621, PRR33, ZMAT4, GAS2, SOX30, IGL, HBM, PUF60, MYRF, BOP1, CX3CR1, CCDC141, RBFOX1, RBBP8, PKP4, TUBB2A, RNF138, NUCB2, BOK, HSPA1L, SASH1, ZBTB41, LIMS3, IL32, BUB1, CENPK, KIAA1586, SPX, C2orf81, PTPRD, IRAK1BP1, LAP3, C21orf91, PTPN7, SRGAP3, PLA2G4C, ZNF714, TXK, DHRS9, CHADL, DUSP8, GGH, CEP85L, DEFA1, TCF7L2, RFX2, AGPAT1, TFR2, NTN1, CYP3A5, KBTBD8, ADM, RRM2, UPK3BL1, HSPA1B, ATP6V1G1, SNX4, RPS7, TMEM176B, ELL2, SMIM24, GRM5, TPPP3, PRR11, TTC6, ZNF597, COL6A3, THNSL1, CCL3L1, CD79A, RPS15A, CD14, ANKRD30BL, LRRC39, DEPTOR, FFAR3, CCDC102B, ACER1, ABCA13, CMBL, PTGR2, H4C8, CENPH, CETP, C4orf36, KANK3, MRPL28, PGAP3, ZC3H12B, TRIM56, KRT86, FPR1, PPAT, EVA1B, TUBA8, PELI3, FZD3, MARCHF1, PRMT2IP, BDP1, PTAR1, ICOSLG, GPC5, TMEM156, COBLL1, KCNAB1, NLRP2, MRPL42, NAV1, GALK1, KPNA5, ITPRIPL1, ZNF281, DOK2, GPR15, SUV39H1, LRRC40, CAMKK1, C5orf63, FCER2, TMCO1, AFF2, FAAH2, FAM167A, THBS4, ST6GALNAC3, SLC27A6, S1PR4, LAMA5, NPAS3, ZNF665, HGH1, CHI3L1, FBXO5, ARHGEF40, CHODL, EID2, DECR2, MMEL1, LILRA5, TTC38, ROBO1, FHL2, ZNF439, PPARGC1B, CTNNA3, TSHZ2, CYB5R3, CLSTN3, NEK8, RB1CC1, HS2ST1, TMIGD2, NECTIN2, NBEA, GAPDH, ESF1, FERMT3, LAMA2, MTUS2, GNB4, CD274, CSKMT, ME2, LUZP2, SELENBP1, CELSR2, DISC1, PRDM5, SPDYE2, KLHL15, LRRC7, ZNF319, ZNF683, TRPC6, CIBAR1, DACH2, SCAI, CDC42EP2, SLC31A2, TBL3, SPRED2, GOLGA6L4, CLEC12B, CEP20, CLIP4, ZNF189, AHSA1, KIR2DL3, FKBP8, ATP11C, ADGRB2, SASS6, IFI27, EPHA1, LMAN1, OSBPL8, EDIL3, POFUT3, SH3YL1, TRHDE, NEK11, SLC41A2, CCL3, B4GALNT3, INTS5, SHTN1, CHRNA10, DEFA4, GBP1, SMAD9, F8A1, CIMIP2A, ATP2B2, FOXO3B, TIGAR, RNF144A, ACOXL, RPP25L, SOCS4, SAMD9, JPH3, TREML1, FRMD3, NNAT, RAB12, CCDC30, COMMD8, CHLSN, LRRC37B, LRFN3, CRB2, TEAD2, SMC2, ABLIM3, CLEC12A, IER2, FECH, SNRNP25, ARGLU1, CD79B, SIGLEC10, POTEE, MTX2, NOPCHAP1, EHD3, ZNF613, EEF1E1, BHLHE40, DSCAM, NOC3L, MTCL3, DDX60, DPP6, TSPAN2, SPARC, PCDH11Y, ZNF540, NPTXR, LRRTM4, POU5F1, HILPDA, TMTC1, LDB2, NRG4, KIAA1614, TLE3, PTCRA, ALDOC, SELENOI, AXIN1, PPIL3, CPA6, MTM1, EPHB6, CEP152, GRID1, GALNTL6, NRG3, ARHGAP5, ICAM4, WBP2, CFP, TMEM106B, GOLGA6L10, SNX16, DBNDD1, ZNF181, PANX2, TSPO, BSG, MAGED4, HOOK1, ZNF546, QTRT1, VSIG4, KIR2DS4, THSD7B, RUVBL2, CTU2, MDGA2, FAM135A, CORO1A, PTPRT, ABI3, MAP2K6, LINGO1, CHM, DMD, RSPH14, AFDN, SSPN, TMEM245, FAM174C, SSX2IP, CNKSR2, TAF5, DIAPH2, CNTNAP5, VRK2, FAS, RWDD3, DNAH3, DOK7, GBP5, RIMS1, ICAM3, THBD, RNF39, MAP1S, PARVB, ASIC2, ALK, RTN4R, HP, CFAP126, MYO1G, SLC38A5, PHACTR3, ZNF85, LRRC8A, LOXHD1, FERRY3, KTN1, TIGD3, ZNF70, QTGAL, IL15, TAFA2, GDPD5, AK5, LRRC25, GFUS, SLC22A15, NAV2, ZNF669, CHST8, PARP9, ZNF575, DOCK1, HKDC1, ZP3, CCDC61, SOCS3, CLEC9A, LYL1, MZB1, ZNF547, PIERCE1, SLC25A39, FGD4, TCTN2, TRMT61A, MAGI1, WDR88, FLYWCH2, QRICH2, NTM, CLEC4C, CARF, KIR2DL1, RAB1B, PTDSS2, GPBAR1, PRR29, ATP2A3, F8A3, SOX5, CDH26, SLC23A2, PRTFDC1, HGD, C3AR1, TLN1, TTC14, POLR3K, PZP, MMP28, JUN, MAP4K1, ETV7, GZMM, CUX2, ZCCHC2, DHRS13, MATK, NIBAN3, SLC30A9, SEMA6A, SPNS2, OLIG2, SRPK3, GRIN2B, F8A2, EPHA6, EAF2, RHOT1, CRYZ, SYNJ2BP, HSPA1A, CTAGE4, CSMD3, CD69, RMDN2, CD99, LCTL, PADI2, LRP5, SLC39A13, ACTB, BPGM, DPF3, PLIN4, SEC14L3, CFAP57, DNM3, KLRC1, TBKBP1, TMEM88, RPL9, GP9, DNAI1, IFIT5, RSPH9, FAHD2B, MIX23, NALF1, INPP5F, ZCCHC10, RCN3, FBLN5, CNIH3, PDZD4, MROH7, CEP135, SNCA, SAMD9L, XKR4, ATP6V0D1, GPR155, PLIN5, PGLYRP1, PDE3A, CPNE8, RICTOR, TRAPPC5, VIM, CDKN1C, SRGAP1, TEX35, PRCD, PKN2, KIAA1217, SERPINA1, ZNF708, IL1RAPL2, SCOC, TBC1D25, RNF217, FAM186B, CCDC102A, S100A11, NELL1, STK33, VPREB3, WASHC4, ETNK1, CMPK2, PDE1C, GBP4, C6orf47, ZNF277, CXCL8, RASGEF1A, PDE9A, UBQLN4, SULT1A2, ZNF850, IL18, EGFL7, KCNH1, PLEKHG5, FAM153A, DENND1B, IFIT1, NOP58, GRID2, FCRL6, FSTL1, TMEM232, RAB11FIP5, KCNH3, TAGLN2, MRE11, GPR153, TSPYL5, DOCK3, RUNDC3A, RHBDF1, DDAH2, PIGA, TMA16, KIR2DL4, LPAR6, HBD, ERGIC2, ZNF302, NUF2, ADAM15, TMEM185A, TBK1, HLA-C, GNGT2, GALNT3, DSP, GRM7, CTSW, KIR3DL2, RCAN3, AP1S3, ABHD14A, PTGDR2, SH3D19, SERPINE2, IFIH1, DPP10, STXBP5L, SIRAL2, SLC60A2, AGBL4, SH3BGRL3, KREMEN1, RFESD, ZBTB45, PLXNA4, GP1BB, ANKRD13C, PDCD1, GET3, SYNPO, ZNF618, TMTC3, DNAJB5, ME1, DMPK, TSEN54, HAAO, ADCY10, POR, MITD1, CPNE2, SULT1A3, CDCA7, SCN1B, CXCR3, MX1, CAMK2N1, PARP14, HPS6, FADS3, NKAIN2, NKAIN3, PRSS57, CACNA2D2, CYP4F12, DIPK1A, HLA-G, CDKN2D, LACC1, COL6A2, ZNF100, TMEM65, HSD3B7, LRRC18, WFIKKN1, IFI44, CCDC24, NTAQ1, IGFBP3, BTBD6, CPEB3, NLRP6, ZNF804B, SLCO5A1, POTEJ, LGR6, ZNF641, ZNF677, HSPA13, IFT74, CD320, DNAH6, PMAIP1, GPAT2, AQP11, POLK, EHBP1, SMCHD1, CSMD2, L2HGDH, RELN, ZNF491, UNC13C, COMMD10, LRFN2, DST, UBA3, GAS2L1, CCDC163, ALDOA, SYTL1, RALYL, RAD17, TBC1D16, ABCG2, SHLD2, ADGRB1, ACTL10, GALNT18, RIMBP2, DEPDC4, KIF11, MKNK2, TMTC2, CLDN20, ARHGEF19, ZNF484, GTPBP6, CACNA2D1, CHD9, ZFP36L1, TRIM22, PPM1N, NDUFAF5, DEFA3, PLEKHF2, TST, PTRHD1, BIVM, NUSAP1, ADAM8, STX1A, FOS, ETV4, USP5, DACH1, RPS3A, OAS1, FAM177B, NEGR1, MANEA, RUMY4, BLOC1S6, ZDHHC1, FAM3B, AGAP2, TMEM117, EEF1AKMT1, IFI27L2, GAMT, HMGB2, TARBP1, KSR2, SLC2A8, CDH2, CEP57L1, LILRA3, PIK3C2A, METRN, SEPTIN5, ERCC6L, PIGC, ROBO3, LPAR1, ADRM1, TRIM9, FBLN7, ADGRA3, MBIP, ETFBKMT, ERC2, KLHL8, NMUR1, SPAG16, KIR3DL1, SMIM20, HCST, GPM6A, UPP2, ZDHHC11B, RNF10, DTX3, VBP1, TNFSF10, FZD6, ATP1A3, LPAR5, KLF1, KALRN, ZNF483, RNF150, HPF1, CMTM5, ZMYND15, ZNF354C, ANKRD22, TBXA2R, ADGRG3, LCN2, CHML, ERBB4, PAK3, IZUMO4, TUBA1A, RBMS3, FAM114A1, FHL3, PTPRCAP, GOLGA8Q, ATP8A1, ZNF71, PNMA6A, PRKD1, CNN2, CLEC1B, MBLAC2, ZNF429, GLB1L3, ROR2, POLI, RSF1, MTARC1, SEMA3C, CATSPERQ, CLTCL1, USP53, MED25, ORAI1, LRP10, KLHL5, TRIM3, USP25, LLGL2, TESK1, MAPK7, PLEKHF1, KAZN, TNFAIP6, NSUN6, PPIG, CPNE4, SPMIP4, RPE, GCHFR, RSRC1, LARGE2, LPAR2, SLC2A13, LSS, GFER, PSTPIP2, TCL1A, DIP2C, SORCS1, SCRN3, SNRPG, PTS, DCUN1D4, DDI2, L3MBTL4, NCOR2, TTC16, DENND5B, BLZF1, ABHD3, COA8, IFIT3, ACMSD, COX18, DAAM2, IL1RAPL1, S100Z, NLGN1, FGFBP2, NUDT7, GPR25, PODN, SLC26A3, INPP4B, PTPN18, LCN6, MAP9, FAM184A, RRP9, ANGPT1, CDH13, TFEC, BCAM, PCDH11X, SLC75A1, CLEC18C, SLIT3, CCR9, CARMIL1, HBQ1, MOB3B, PEAK3, TMEM220, PDP2, ZNF574, SPOCK3, ADD2, CACNA1D, ZNF225, GBP3, ZNF91, GSG1L, PGAP1, PCDH1, GPR180, CLCF1, PTPRB, CCNB1, KCNE1, COPS2, XPNPEP2, GRIK4, OSBPL6, SIGLEC7, S100A6, ADARB2, ENAM, CFAP54, DLGAP2, MPC1, EIF6, HES4, HERC5, MSC, PROK2, CCNJL, FGF13, POLR2K, FNIP2, AJM1, APOL6, PITPNM3, TDRD6, NARS2, FAM120C, DGAT2, RAC2, GKAP1, AAK1, KIAA1958, FOXP2, ADGRG1, SAPCD1, NECTIN3, PIGQ, IFITM1, GGT5, MTUS1, PLGLB2, N4BP2L1, PTCD2, MRPS2, OLIG1, RANBP17, NPIPB15, STARD4, HS3ST4, TMEM102, APLF, ITGB2, UBB, TSSK6, BIN1, KIRREL3, FRMD5, BORA, BOLA1, TMCC2, FAM151B, PACRGL, CNTNAP3B, SERINC2, TREML4, RDH5, LYPLAL1, RGMB, JAK2, CNTNAP3, LRRN3, CNBD1, MYO7B, IFNAR2, XRCC4, TRMT13, ARPC1B, ZNF385B, TFB1M, SLC4A4, CXCL5, CFAP70, KRCC1, FHL1, ERCC8, ITGA2B, N4BP2, BTAF1, TENM3, MOCS1, ARHGDIA, SLC16A14, NSG1, AHSP, SCML1, SLC2A1, PDLIM7, LILRA4, GARIN5A, PLEKHA7, ST6GALNAC4, ST3GAL4, ZNF626, CEP170B, DDX56, AGBL1, HNMT, EFCAB7, MMP19, CACNB3, DNAJC18, CST7, ST14, PRSS33, PTH2R, KISS1R, TLR3, CADM2, HLA-A, EYS, B3GNT8, CHST7, C1GALT1, EVI2A, LILRA2, PLD4, VEGFB, TUBB2B, CD36, SMPDL3A, RASA4B, GRIK1, CCNC, PRUNE2, VSIG8, KIF19, ARHGDIB, CFAP299, SLC2A6, S100P, PPP1R14A, CCNA2, P2RY8, TTC34, PKHD1, KLF2, DLC1, CHTF8, CTNNA2, NUTM2G, TBC1D32, DEFB107B, FOLR3, TENM2, PRPSAP1, HSBP1L1, SPTBN5, HFM1, HS6ST3, GNAZ, ASCL2, CALHM6, ZNF737, PRXL2A, SNX32, CXCR6, OSCAR, DVL2, FHAD1, ERAP2, SH3RF1, BICDL2, WNT10B, OSM, LRRK2, CHMP5, MAP2K3, SDHAF4, GNLY, LARP7, CFAP58, GPX1, PDIA2, LUC7L, LMNA, IGF2BP3, IQCJ-SCHIP1, KCNK7, RNF207, CAPN7, CLVS1, DIAPH3, WBP4, NRXN3, CD55, PPP1R16A, SAMD12, EPSTI1, GRM8, B3GNT7, IL34, BEGAIN, TLR9, SERPING1, FLOT1, PDZRN4, PPFIA4, DAB1, VLDLR, MST1, LYG1, RIC3, ZFP36, TNFRSF17, WDR54, PBXIP1, CERCAM, DENND2B, RGS11, WDR5B, GOLGA8R, ZNF324B, ZNF385D, MVD, ZNF14, MACROD2, IMMP1L, LRRC4C, ANK2, NDUFS4, CDC42EP1, MTHFD2, TMEM108, PRSS23, FSCN3

Column: pone.0238117.s001.xlsx-Sheet1-gene_name_1
Genes (1300): CENPF, IFIT2, BCO2, ZNF8, TEDC1, ZFP3, RPL38, EOMES, LAP3, LTBP1, ACRBP, TMEM273, C5orf63, GPR137, SH3BGRL2, OCEL1, IRF9, PRICKLE3, SPX, SPATA32, PGLYRP1, CLTCL1, ODAD3, ETV4, PTPRD, SMIM24, WDR54, GZMH, PNPLA1, SIGLEC5, ZNF717, CTAGE4, SAP130, SPDYE6, MYO3B, MZB1, EVI2B, RSAD2, JOSD2, TBL3, LSS, FBXL15, ERC2, KAZN, CCL4L2, TCN2, PITPNM3, TMEM158, GPR153, ZNF629, S100P, SIGLEC15, NIBAN3, RPS17, CCL4L1, IFIT1, BANK1, ISG15, ITM2A, CCR1, DSP, FCRL2, MACROD2, DDIT4, GCNT3, PDZD4, CIRSR, LAG3, BCAT1, SGPP2, TMEM115, ARID1A, GAL3ST4, AMY2A, MARCHF9, AGRN, APOL1, C19orf38, GALNT17, CAMSAP2, RPL35, PLD5, CLEC9A, GGH, CRIP1, C1orf198, TLNRD1, RHOH, FKBP1C, DBP, TTF2, NUBPL, SIT1, IQSEC2, GRHL3, IGLL5, PAXX, CALD1, TOMM6, PCYT1B, PLEKHG2, FUT7, DAPK1, ANGPT4, ENPP3, PCYOX1L, PLVAP, FLT3, CORO2B, MAGOH, DUSP23, FCRL6, SMPDL3A, CTSB, CR1, DNAI3, OAS3, HIC1, MTCL2, SEPTIN1, HRH1, HPS6, SEMA4G, SERPINB10, TNNT1, LCN10, KLF2, PLCH1, TAX1BP3, NT5M, ANKRD22, OAS2, AFF2, VCAN, RASSF4, RPH3A, IL34, CNTNAP3B, C5orf34, RPS26, LGALS9C, ARFRP1, SLC25A29, SSTR3, ZNF385A, ADRB2, FAM3B, PPFIA3, SGPP1, P2RY12, RPS3, ARHGEF10, LMNA, SPTA1, AJM1, PLAAT3, DNAH7, ENTPD1, RPL23, SGCD, RNF175, TUBG1, CIMIP2A, RPP14, LRRCC1, NLGN1, GPR37L1, DDAH2, BCAS1, HERC5, DMPK, HS6ST3, TTC34, BEGAIN, MEST, SIGLEC1, PTPRCAP, SYT9, SLC6A12, GRM5, H3C10, TMEM117, LGALS9B, GOLGA8H, BTBD6, HYAL1, CFAP157, EPSTI1, UBR4, SEC24D, TMPPE, PLD4, PRRT3, MALRD1, PROK2, ST6GALNAC4, RGS11, TOP2A, TRPM3, SLC36A1, MUC12, CDH24, RAMACL, MIEF2, CLEC12B, CA6, NSG1, ATP23, DPP4, ADTRP, SMYD3, MCAT, PGA4, RNASE2, LRP8, ROM1, TBXA2R, RBP7, PARM1, SH3RF3, MTCL3, SFXN4, CCL3L1, GUCY1A2, RGMB, ARK2C, MRPL12, CD300E, NOL3, PPFIA4, HP, PSD, ZNF765, MXRA8, TBC1D3B, TNFSF14, ERAP2, CEMP1, ZNF641, BICDL2, FCGR1A, SGCZ, PLB1, ITM2C, GPX1, ENOX1, TXNDC5, KCNMA1, PDZK1IP1, JCHAIN, EVI2A, SPHK1, PCDH9, RNF157, RBM41, RNASE6, ZKSCAN8, DISP2, GBP5, RNASEH2A, TNFSF4, LZTFL1, OASL, NDUFC2-KCTD14, PRKN, ZNF366, DNAH14, GARIN5A, ADM, ADA2, PAQR4, ABCB4, TTC9, UBXN11, MAPK11, ABCA3, SUSD4, LTC4S, TM7SF2, ZNF662, CD320, TSPAN2, PDE9A, PLEKHA5, IFNAR2, GLIS3, IFI27L2, LAMC1, ZNF385B, CFAP57, KLRG1, LIM2, RPL39, THBD, NNAT, SPINT2, KCNMB2, RORC, RAP1GAP, CD1C, TENM4, CERCAM, SLC25A21, FBXW9, PLAGL1, LGALS3, ELL3, PODN, CNTNAP3, NPIPB15, PDGFC, ZNF90, POTEF, MDC1, AQP11, ZBP1, RHOBTB1, PPARGC1B, RPS27, MAP1LC3B2, POLR2A, SPAG16, RPL27, PAFAH1B3, FBXO6, NALF1, MSR1, MR1, LINGO1, KIF2C, MAP3K7CL, CSGALNACT1, SIRPD, U2AF1L4, ATAD3C, EGF, ZNF300, PPL, HBG2, RPS18, FXYD5, AMPH, VPS8, FDX2, DBNDD1, LRFN3, ZBED6, AMY1A, BST1, SPRYD4, EIF2AK2, CARD16, MEX3D, ZNF19, TNFRSF13B, ACOXL, GPC5, JAM3, AK5, EMSY, TSC22D1, MX1, SAMD3, ZNF688, SLC7A8, KIF19, TMEM187, BTAF1, HLA-DQA2, SLC16A14, LRRC43, FGFR1, AMY1C, SYT17, WFIKKN1, EBF1, NCAM2, MZT1, CAMK2N1, CLDND2, SLC5A9, HLA-C, AGBL1, CLDN5, C2orf81, IGSF8, GNAZ, CLEC18C, H2AC11, SV2A, LRRC4C, TGFBR3, SAMD1, DOHH, COL13A1, SLC4A4, PRKAR2B, NAIP, ASCL2, NBPF8, EGFL8, ZSCAN9, SIRT6, BOK, THNSL2, CD68, SEMA6D, GBP4, EPB41L5, TDRD6, GTF2H4, IL1RAPL1, KRT73, SMOX, SPRY3, CTSO, ZGLP1, CRISP3, TLR6, THSD7B, IKZF2, TTLL1, BCAP31, HBQ1, GZMM, OAF, FZD6, SPDYE1, FCRL5, LRP2BP, CLEC12A, DEGS2, TMEM102, TGM2, TSR3, RPS8, DYNC2I2, IGL, LRRTM4, NUDT16L1, ARL17B, ARHGAP31, PROSER1, NEO1, PCBD1, SSBP4, RBPMS2, OAS1, ENAM, SHANK2, F5, CBS, TP53I13, TNFSF10, SNRPD1, IZUMO4, CCDC85B, LDHB, WDR88, MAP2, ZNF385D, DLG5, PMM1, CDH18, CFB, POPDC2, SLC4A1, APOBEC3H, SLIT1, PDIA2, AGAP1, TMEM45B, SMPDL3B, LCOR, METRN, PIGC, SERPING1, TLR3, CDH20, IFI27, FMN1, OVCH1, H2BC18, SERPINI1, CUTA, IL9R, IGFBP3, H2AC25, TPPP3, CEACAM1, LGR6, SNTA1, TMEM177, GSTM1, SORCS1, HSPBP1, TMEM203, UPB1, TKTL1, SELENON, AP1M2, ARRDC4, TMEM163, ACO1, PRSS33, MMP26, S100A9, SP110, NEDD4L, TMEM258, SCD5, MAPK10, CCL3, PLEKHF1, RPL36, PPP1R14A, ANPEP, GALNTL6, GRM8, ESRRG, OR2I1, PROM1, CEACAM8, EVA1B, DNAH1, IFIH1, SOX5, DHRS13, TPM2, GUCY1B1, ALPK1, PARP14, C2, CES1, THEM6, CCDC163, DGLUCY, ANKRD36B, PTPRG, KCNH3, NEK6, SMCO4, NCKAP5, EDAR, P2RY10, MEI4, CYBRD1, GPAT2, PRR7, SAMD9, PTPDC1, CD38, PDLIM1, HES1, PPP1R12B, INAFM1, BUB1, RAD54B, HIP1, HORMAD1, SLC26A3, NPFF, TCEAL3, DEPP1, ZNF683, ZNF813, CD300C, LUZP2, TAGLN, FILIP1L, KCNG1, EGR1, HPR, MRPL48, MNDA, GOLGA8R, RABAC1, NTHL1, FGD6, KLRD1, EDARADD, EME1, DUSP10, GIPC1, BIN1, CFAP58, SPIB, CHST8, NAT14, LYZ, PTCRA, FGF12, CDK12, TDRP, LCN2, FCRLA, ADGRA3, ARHGAP24, UBE2L6, HDHD3, TMEM160, PRICKLE4, ADAT3, LILRA3, ATG101, ZNF155, CMTM5, PLA2G7, PKP4, SLC27A6, RYR1, POU5F1, AGMAT, CYB561D2, MED12L, CAPN5, LARGE1, PODNL1, NUDT14, CIMAP2, ABCA1, RIN1, TCTN2, S1PR5, CA1, EIF1B, CEMIP, OLFM4, CLEC11A, CLEC2L, APOBEC3B, CDH2, FHL3, PPBP, MTUS2, GLB1L, SPATA2L, NMRK1, GNG11, CEP128, SRPK3, KLRC2, IFITM1, ANKRD36C, IKZF4, DPP6, FAM194C, RASSF1, DNM3, SPTBN5, RPL5, TSEN54, AIM2, ITIH4, SLC2A8, STAB1, APOBEC3A, ADARB2, FUCA1, GON7, TTC6, EXOSC6, ZDHHC1, SLC35F1, SCML1, CEBPE, GPR108, P2RY6, TBC1D3G, CASP7, PET100, MSC, DISC1, TYMS, HNMT, ETV7, SPOCD1, STAC3, SEC14L5, KRT1, ADAMTS17, GOLGA8Q, MKI67, PPP1R35, MUC4, GNLY, PF4V1, PBXIP1, CTTN, KCNMB1, DCXR, SLC33A2, NPTXR, KIFC1, KHK, KCP, GSTM4, SEMA5A, RHAG, PER1, RXFP2, MX2, COL19A1, SPMIP4, HMGB2, FSBP, P2RY13, MATK, SP2, AJAP1, MTMR11, CRACDL, KLRF1, ZNF772, CCDC102A, RHBDF1, SERPINE2, BMX, DGKK, SPAG6, CEACAM6, IL2RA, LGALS9, MROH7, WNT10B, ERCC6L, DSTN, POLR2J, KIR3DL2, PYCR3, GOLGA8J, FOXP2, SPARC, RABEP2, ZNF69, PCDH1, B3GALT6, MANEA, PNMA6A, DNTTIP2, KATNAL1, KMT2D, IGSF6, GCAT, NUP210L, DHRS9, CD14, DMXL2, TRIM5, KLHL6, RUNDC3A, NDUFB4, NSUN7, TRIM22, ZNF414, ICOS, PNPLA4, TREML4, MYOF, SLIT3, S100A12, SCRIB, KSR2, USE1, CHADL, FDX1, NOXRED1, PSTPIP2, SPDYE2B, TMEM108, TCEAL4, C4BPA, LRRC32, PDE1C, TIMM29, XAF1, KIFBP, LAT, SLC46A2, PPP1R16A, C1orf216, ANKRD9, WARS1, MXI1, ALOX15B, CCSER1, STYK1, CD79A, NCAM1, OAZ3, ANK2, TGFBI, CADPS2, CYP7B1, PCGF5, HCN2, A2M, NDUFC2, NRXN3, MFSD2A, RERE, RGL4, SLC19A2, TST, PAOX, STAT1, OR52A1, CLEC18A, SEMA7A, PRR11, CCL3L3, ICA1, LIPA, ZBED3, NRGN, NRG3, TNXB, IGFBP4, RBFOX1, MRPL41, GRAMD1B, RAB11FIP3, KCNE1, ZNF888, SGSM1, ZNF142, KLF1, COLQ, GRIK2, TXK, INCA1, CRYBG2, LLGL2, IARS2, PARVB, CAPN8, LRRK1, DBI, DENND2A, TBX21, VPREB3, GAMT, C18orf54, ZBTB7C, PGA5, SEC14L3, FGFBP3, USP13, PARD3B, FKBP8, ACAA2, NUTM2G, IFI44L, EFNA5, RPL29, SLC24A4, B3GNT7, FSTL4, GPC3, CACNA1H, CTSF, TRIM2, SLC2A14, TTC24, POTEE, DDI2, NENF, CCR9, PPP1R9A, NLGN3, AIRE, ZNF100, CALHM6, ERBB2, KHDRBS2, GSTM2, ATP8A2, CMPK2, ZP3, CD52, SULF2, ATOH8, DPP10, NPDC1, DCC, SLC39A4, CSTA, LCN6, PARD3, STAT2, ABLIM3, MMD, DOK7, APOL3, USH2A, B4GALNT3, CTDSPL, ASAP1, ZNF677, SMAD9, ABO, VWA7, RNASE4, JAKMIP1, ABCG2, GOLGA8N, OSBPL10, POTEJ, MYBL2, SAPCD2, DCDC1, SMTNL1, KIF11, PARP3, PAGR1, LRRC4, EP300, PRICKLE1, CADPS, HID1, BATF2, RNF213, RUMY1, DNAJB13, CDH26, CHST14, CENPK, CRIP2, MRE11, BBLN, GGT5, ADCK2, PCBD2, TKT, DUSP8, TMUB1, PARP9, IDO1, SLC26A8, TNFRSF13C, DEFB107B, SAMD9L, GOLGA6L10, IFI16, BRK1, FCAR, IFIT3, CDK4, LYG1, CNTNAP5, GOLGA8T, NBPF14, NHERF2, ADAM22, PPT2, DGKB, BPI, PGAP3, AGBL3, YPEL4, CKB, ZNF845, MTARC1, MCF2L, NPAS3, CLEC1B, TCAF2, ZCCHC2, CNTN4, MMP23B, RPS15A, ENHO, MGAT4B, CSMD3, ZC3H12C, CLSTN3, SIGLEC14, IGSF9B, ERBB4, TMEM232, TSPEAR, IER5, LAMP3, SNRPN, GALNT13, ARHGEF28, ZFP62, PKP2, ITPRIPL1, ZNF480, AKR7A2, BCL9, ADGRB1, IL32, MYO5A, TRIM25, ZCCHC18, UPK2, OTX1, MOCS1, DNAH11, KANK3, STPG2, TENM2, LOXHD1, CD58, BTLA, DHX58, CFAP20DC, C1QB, HELZ2, SPDYE2, ZNHIT2, RGS7, FOXRED2, CACFD1, EPB41L3, CSDC2, SIGIRR, KMT2E, CD33, TNFRSF17, SNTG2, DAAM2, BOD1L1, MGAT4C, FOLR2, SYT2, CDH13, SYN3, NTM, FHL1, EPHB4, PNMA1, ZDHHC5, SPOCK3, SHISA4, SLC38A7, FSCN3, B3GLCT, ZNF396, CETP, PATL1, PDPR, COL5A3, KDELR3, NKG7, FOLR3, CD79B, SLC22A1, XRN1, KCNH1, HKDC1, APOL6, CRTAC1, RUMY2, SYT1, ITGB4, NUDT7, ATF7, PTGDR2, GBP1, PEX7, LRRC45, FAM234A, SPP1, MIEN1, SMIM1, MFAP3L, SLC75A1, SMCR8, SAV1, VDR, KISS1R, PSMG3, SCAND1, ITGA2B, IFI44, CA2, AP1S1, RPP25L, CACNA1E, BEAN1, ZNF48, GPR25, C1orf162, TFEC, MTSS2, ABHD12B, ESAM, POLR2J3, AGAP4, TESPA1, GYPB, SEPTIN5, ACTL10, DBH, CMAS, FKBP1B, ESR1, MICB, CHKA, GBP3, ATP5PF, GP1BB, INSL3, GAS2L1, TUB, HYDIN, VNN2, MTUS1, GOLGA8O, PZP, P2RY2, CCDC149, DNAH6, CD177, ACE, ZNF852, DSCAM, MPG, KGD4, NETO1, NLRP2, C12orf60, SDC3, CTU1, FABP6, VSIG4, MCEMP1, HSD3B7, PTMS, MPZL2, NUSAP1, KLHL27, PIM3, RCCD1, UNC79, DDX60, VSIG8, AFAP1L2, EDIL3, ADGRG1, WHRN, CCDC24, ZNF668, GPR15, LIME1, ZNF613, PAK6, MXRA7, HPRT1, UNC45B, PDPK1, NICOL1, TMEM14A, KCNA3, SPRYD3, KALRN, TCL1A, AMDHD2, LRRC37A, CD99, CHD1, NHSL2, MNMIP1, CDKN1C, RTP4, ROR2, CCNB1, TNFSF8, ST6GALNAC2, RBMS2, TAF1A, SCN9A, INSL6, MLKL, ELOVL7, CTNNAL1, XKR4, CACNA2D1, ATP6V1F, ARL6, LGALSL, NCAPG, EMID1, XPNPEP2, ZNF93, COMTD1, SRGAP2C, SRGAP1, GBP2, SAMD12, CD8B2, TMEM88, C1orf122, SDHAF1, ARHGEF19, TUBB4A, PLA2G4C, KRCC1, CD274, MAMDC4, TTN, GOLGA8K, MBIP, RSPH14, MATN1, PLEKHG1, BEX3, IL27, FDXR, PRSS53, SC5D, CD19, CREBBP, POTEI, HFM1, MDGA1, FRY, C1D, RRM2, DOCK4, SH2D1B, GP9, CASP1, ANKRD34B, LHFPL2, HBG1, MLIP, CXorf65, SDK1, ATP1A3, PML, ABHD17C, CLEC4D, SLC12A6, AP3M1, LTB, BAIAP2L1, RAPGEF5, CABP5, ME1, BEND7, TNNT3, EGFL7, ZNF853, ZC3H11B, NF1, C3, LARGE2, LRP1B, LRRC37A2, ICAM4, KCTD17, RIMS1, WEE1, SRXN1, SLC23A2, ARSG, VSIG1, MDGA2, ANTKMT, IRF2BP1, KNSTRN, CYP2D6, TRPC6, KCNH8, FNDC8, PRRC2C, STK33, LILRA5, EBP, BIK, TAGLN2, RDH16, GLOD4, MAGI1, SH2D4A, SPRED1, RNF208, SLC61A1, MEIS1, SNURF, SAMD14, STK32B, CXCL5, DUSP14, THEM4, RIMS2, CRELD2, TMEM256, ZNF425, MCRIP1, P2RX1, NT5C3B, CHST7, NDST1, CLEC4F, TMEM119
